Paper: PMC4634575
Gene lists read by software from the paper's tables and supplementary files (Rummagene). Names were converted to human gene symbols, whatever the organism studied; row order is not kept.

Column: 40104_2015_Article_45.nxml--Item
Genes (5): CP, DMPK, NRG1, SGCA, TCN1
